Paper: PMC8206110
Gene lists read by software from the paper's tables and supplementary files (Rummagene). Names were converted to human gene symbols, whatever the organism studied; row order is not kept.

Column: 41598_2021_92035_MOESM1_ESM.docx-0-Symbol
Caption: oncogenic transformation, we treated NIH/3T3 cells with a low dose of acrolein (7.5 μM, IC**1**)  Supplementary Information
Genes (12): MMP14, MYC, PGF, PIK3CB, PIK3R1, PTGER4, PTGS2, RHOU, RND1, RRAS2, TGFB2, TLR2
